Paper: PMC11139751
Source: Rummagene, which extracts columns of genes from supplementary tables. Genes are given as human symbols even where the study used another organism, and not in the table's order.

Column: 394_2024_3324_MOESM1_ESM.docx-3-Search
Genes (18): PSMD1 RPS18 RPS17 RPS24 RPS25 RPS19 RPS28 RPS13 RPS15 RPS26 RPS29 FAU RPS27 RPS16 RPS20 RPS21 RPS5 RPS23
